Paper: PMC6109081 (part 3 of 6)
Source: Rummagene, which extracts columns of genes from supplementary tables. Genes are given as human symbols even where the study used another organism, and not in the table's order.

Column: 41598_2018_30579_MOESM3_ESM.xlsx-MolecularFunction-ensembl_gene_id
Caption: and the number of genes associated to them are shown in the Dataset # **3**  Dataset 3
Genes (2183): ABAT, ABCA12, ABCA13, ABCA4, ABCA5, ABCA6, ABCA8, ABCB1, ABCC1, ABCC2, ABCC4, ABI3BP, ABL2, ABLIM1, ABLIM2, ABLIM3, ACAA1, ACADM, ACADSB, ACAN, ACKR3, ACLY, ACOX1, ACOX2, ACOX3, ACP3, ACTA1, ACTA2, ACTBL2, ACTC1, ACTG2, ACTL6A, ACTN2, ACVR1, ACVR1C, ACYP2, ADA, ADAM8, ADAMTS4, ADAMTSL3, ADAMTSL4, ADAR, ADCY3, ADCYAP1, ADGRE2, ADGRG6, ADGRV1, ADH1A, ADH1C, ADH7, ADIPOR2, ADK, ADORA1, ADORA2B, ADRA1D, ADRA2A, ADRB2, AEBP1, AFDN, AFF4, AGK, AGR2, AGRN, AHNAK, AHRR, AIF1L, AIFM2, AIM2, AIP, AIRE, AJUBA, AK1, AK2, AKAP13, AKIP1, AKR1A1, AKR1B10, AKR1C2, AKR1C3, ALAD, ALB, ALCAM, ALDH1A1, ALDH1A3, ALDH1L1, ALDH1L2, ALDH2, ALDH3A1, ALDH3A2, ALDH4A1, ALDH7A1, ALDH9A1, ALDOA, ALDOC, ALG3, ALOX12, ALOX15B, ALS2CL, AMFR, AMIGO2, AMOTL2, ANGPT2, ANGPTL7, ANK3, ANKRD1, ANLN, ANO1, ANP32A, ANTXR1, ANXA1, ANXA11, ANXA2, ANXA3, ANXA8, ANXA9, AOC3, AOX1, AP1B1, AP1G1, AP1S2, AP2A1, AP2A2, AP2B1, APBA2, APBB2, APC, APC2, APEH, APEX1, APOA2, APOE, APOL1, APOL6, APP, AQP1, AQP5, AR, ARF1, ARF6, ARHGAP10, ARHGAP32, ARHGAP5, ARHGDIA, ARHGDIB, ARK2N, ARL1, ARL4D, ARMC2, ARPC1B, ARPC4, ARSI, ASAP3, ASB2, ASB9, ASH1L, ASIC2, ASNS, ASPA, ASPHD1, ASPM, ASPN, ATAD2, ATF3, ATF4, ATG7, ATOSA, ATP10B, ATP13A4, ATP1A1, ATP1A2, ATP1B1, ATP2B2, ATP2B4, ATP6V0A4, ATP6V1C1, ATR, ATXN7, AUNIP, AURKA, AURKB, AZGP1, B2M, B4GALT1, BACH1, BAD, BAIAP2, BARX1, BASP1, BATF2, BAZ1A, BBC3, BBOX1, BBS5, BCAT1, BCHE, BCL2, BCL2A1, BCL7A, BEX3, BGN, BICDL2, BID, BIRC2, BIRC3, BIRC5, BLM, BLNK, BMS1, BMX, BNIP3L, BNIPL, BOC, BOLA2B, BOP1, BRCA1, BRCA2, BRIP1, BRMS1, BRMS1L, BSG, BST2, BTC, BTG2, BTG3, BUB1, BUB1B, C1QBP, C1QTNF6, C1orf116, C1orf21, C22orf39, C4BPA, C8orf33, CA1, CAB39L, CABYR, CACNB2, CACTIN, CADM1, CALB1, CALML3, CALML5, CALR, CALU, CAMK1D, CAMK2G, CAMSAP2, CAND1, CAP1, CAPN1, CAPN14, CAPNS2, CASP3, CASP6, CASP8, CASQ2, CAST, CAV1, CAV2, CAVIN2, CBL, CBR1, CBR3, CBS, CBX3, CBX7, CCDC120, CCDC6, CCL11, CCL19, CCL20, CCL3, CCL3L3, CCL4, CCL8, CCN1, CCN2, CCNB1, CCNB2, CCND1, CCND3, CCNDBP1, CCNE1, CCNH, CCNT2, CCNYL1, CCR1, CCT4, CCT5, CCT6A, CCT7, CCT8, CD14, CD1A, CD2, CD44, CD46, CD59, CD83, CDA, CDC20, CDC25A, CDC25B, CDC37, CDC42EP1, CDC42EP4, CDC45, CDC6, CDCA3, CDCA5, CDCA8, CDH1, CDH11, CDH19, CDH22, CDK1, CDK13, CDK14, CDK16, CDK2, CDK2AP2, CDK4, CDK6, CDK8, CDKAL1, CDKL5, CDKN1A, CDKN2A, CDKN2B, CDKN3, CDX2, CEACAM1, CEACAM5, CEACAM6, CEBPB, CEMIP, CEMIP2, CENPA, CENPE, CENPF, CENPK, CENPW, CEP55, CFH, CFL1, CGAS, CH25H, CHD4, CHEK1, CHEK2, CHFR, CHM, CHN1, CHTF18, CIBAR1, CIDEA, CIPC, CIRBP, CITED2, CKB, CKM, CKMT1B, CKS1B, CKS2, CLC, CLDN1, CLDN10, CLDN17, CLDN3, CLDN4, CLDN5, CLDN7, CLEC3B, CLIC3, CLIC4, CLIP1, CLK1, CLMB, CLSTN1, CLTB, CLTC, CLU, CMPK2, CMTM3, CNBP, CNKSR3, CNN1, CNN2, CNN3, CNTFR, CNTN2, COBL, COBLL1, COL10A1, COL11A1, COL13A1, COL14A1, COL18A1, COL1A1, COL1A2, COL3A1, COL4A1, COL4A2, COL5A1, COL5A3, COL6A2, COL7A1, COL8A1, COMTD1, CORO1A, COTL1, COX17, CP, CPEB3, CPEB4, CPNE3, CPNE6, CPT1A, CRABP1, CRABP2, CRCT1, CRKL, CRLF1, CRNN, CRTAC1, CRYAB, CRYL1, CRYM, CSDE1, CSE1L, CSF1, CSF2, CSF3, CSK, CSNK1A1, CSNK1E, CST1, CST3, CSTA, CSTB, CTAG1B, CTH, CTLA4, CTNNA1, CTNNA2, CTNNA3, CTNNB1, CTNNBIP1, CTNND1, CTSB, CTSC, CTSD, CTSG, CTSH, CTSK, CTSL, CTSZ, CTTN, CUX1, CXCL1, CXCL10, CXCL11, CXCL12, CXCL13, CXCL14, CXCL2, CXCL3, CXCL5, CXCL6, CXCL8, CXCL9, CXCR2, CYB5R3, CYBRD1, CYCS, CYP11A1, CYP11B1, CYP1A1, CYP1B1, CYP24A1, CYP26A1, CYP27B1, CYP2A6, CYP2C18, CYP2C9, CYP2E1, CYP2J2, CYP3A4, CYP3A5, CYP3A7, CYP4B1, CYP4F12, CYP4F3, CYP4F8, CYP4X1, CYRIB, DAAM2, DAB2, DACT1, DACT3, DAPK1, DAPP1, DARS1, DARS2, DBF4, DBNL, DBP, DCC, DCD, DCLK1, DCN, DCTN2, DDX39A, DDX60, DDX60L, DENR, DEPDC1, DEPTOR, DES, DGKA, DGKD, DGKG, DGKH, DHCR24, DHCR7, DHRS1, DHRS3, DHRS9, DHX9, DIABLO, DIAPH3, DKK1, DLC1, DLG2, DLG3, DLGAP4, DLGAP5, DMD, DMRTA1, DNAH3, DNAJA1, DNAJA3, DNASE1L1, DNASE1L3, DNMT3B, DOCK3, DOCK9, DOK4, DPM2, DPP3, DRAM1, DRC11, DSCC1, DSG2, DSP, DST, DTL, DUOX1, DUSP1, DUSP2, DUSP5, DVL1, DVL3, DYNLT3, DYRK3, E2F1, E2F3, E2F5, E2F6, E2F7, E2F8, EBF3, EBNA1BP2, ECE2, ECM1, ECT2, EDA, EDNRA, EDNRB, EEF1D, EEF1G, EEF2, EEIG1, EFCC1, EFEMP1, EFNA1, EFNA3, EFNB1, EFNB2, EFS, EGFL6, EGFR, EGR1, EGR2, EHD3, EIF2AK2, EIF3A, EIF3F, EIF3L, EIF4A1, EIF4B, EIF4EBP2, EIF5A2, EIF6, ELF3, ELK1, ELL3, ELOVL6, EME1, EML1, EMP1, ENAH, ENC1, ENG, ENO1, ENO2, ENPP1, ENTPD1, EOLA1, EP300, EP400, EPB41L3, EPB41L4A, EPB41L4B, EPC1, EPCAM, EPHA1, EPHA10, EPHA2, EPHB1, EPHX2, EPN3, EPPK1, EPS8L1, EPS8L2, ERBB2, ERBB3, ERCC2, EREG, ERH, ERO1A, ESPL1, ETFA, ETFDH, ETHE1, EVPL, EYA2, EZR, F10, F2R, F2RL1, F2RL2, FA2H, FABP3, FADD, FADS1, FADS2, FAH, FAM20A, FAM3B, FAM3C, FAM3D, FAM90A1, FANCA, FANCG, FANCI, FAP, FARP1, FAS, FASN, FAT1, FAXDC2, FBLIM1, FBLN1, FBLN2, FBN2, FBXL19, FBXO3, FBXO5, FBXW7, FCGR2A, FCHO2, FEN1, FER, FGF12, FGF14, FGF18, FGFR1, FGFR2, FGFR3, FGR, FHIT, FHL1, FHL2, FHOD1, FIGNL1, FKBP10, FKBP1A, FKBP7, FLACC1, FLG, FLI1, FLNA, FLNB, FLNC, FLT1, FLT3, FLVCR1, FMNL2, FMO2, FMO3, FN1, FNBP1, FOS, FOSB, FOSL1, FOXM1, FOXO1, FOXP1, FPR1, FRS2, FSCN1, FST, FSTL1, FTH1, FTL, FXR1, FYCO1, FYN, FZD6, FZD9, G0S2, G3BP1, G6PD, GAB2, GADD45A, GADD45B, GADD45G, GAL, GALR1, GAPDH, GAS1, GATA4, GATA5, GBP1, GBP5, GBP6, GCHFR, GCLC, GCLM, GDF10, GDF15, GDI2, GEM, GEMIN2, GEMIN6, GFAP, GGA1, GGT7, GINS2, GIPC1, GIT1, GLI1, GLOD4, GLS, GLTP, GMDS, GMNN, GMPS, GNA12, GNA15, GNAO1, GNAQ, GNAZ, GNE, GNG12, GNG4, GNGT1, GNPDA1, GNPDA2, GNPNAT1, GOLM1, GOLPH3, GOLPH3L, GOT2, GP1BB, GPC1, GPD1L, GPER1, GPNMB, GPX3, GPX7, GPX8, GRB10, GRB2, GRB7, GREM2, GRHL3, GRIN2A, GRIN2B, GRK4, GRPEL2, GSK3B, GSN, GSR, GSS, GSTM1, GSTM2, GSTM3, GSTM5, GSTO1, GSTP1, GSTT2B, GTF2H3, GTSE1, GUCY1A1, GYS2, GZMB, H1-1, H1-2, H2AC13, H2AX, H2AZ1, H2BC8, H3-3A, H4C1, H4C11, H4C12, H4C9, HACD3, HAP1, HARS1, HAT1, HAVCR2, HAX1, HBA2, HBB, HBD, HBE1, HBEGF, HCK, HDAC5, HDAC9, HDGF, HDHD2, HEBP2, HELLS, HELQ, HEMGN, HES1, HES4, HEXB, HEY1, HEYL, HIF1A, HIPK2, HK1, HK2, HLA-DRA, HLCS, HLTF, HMGA2, HMGB2, HMGB3, HMGCS1, HMMR, HMOX1, HNRNPA1, HNRNPA2B1, HNRNPA3, HNRNPAB, HNRNPC, HNRNPF, HNRNPH1, HNRNPH2, HNRNPK, HNRNPM, HNRNPU, HOMER1, HOMER3, HOPX, HOXA9, HOXC13, HOXC9, HPGD, HPRT1, HPSE, HSD11B1, HSD17B4, HSP90AA1, HSP90AB1, HSP90B1, HSPA1L, HSPA4, HSPA5, HSPA6, HSPA9, HSPB2, HSPB7, HSPB8, HSPD1, HSPE1, HSPH1, HTRA1, HTRA3, ICAM1, ICAM3, ID1, ID2, ID4, IDH1, IDNK, IDO1, IFI16, IFI30, IFI6, IFIT2, IFIT3, IFITM1, IFNG, IGF2, IGF2BP2, IGFBP2, IGFBP3, IGFBP7, IGFL1, IGHMBP2, IGSF8, IKBIP, IKZF2, IL11, IL13, IL17D, IL18, IL1A, IL1B, IL1R2, IL1RN, IL2, IL22, IL22RA1, IL24, IL26, IL32, IL33, IL34, IL36A, IL36G, IL4I1, IL6, IL7R, ILF3, INF2, INHBA, INPP5A, INSIG2, IPO4, IPO5, IQCN, IQGAP1, IRAG1, IRAK1, IRS1, ISG15, ISL1, ISOC1, ITCH, ITGA11, ITGA3, ITGA6, ITGA7, ITGA9, ITGAV, ITGAX, ITGB1, ITGB1BP1, ITGB4, ITM2A, ITPKA, ITPKC, ITPR2, ITPR3, ITPRID2, ITSN2, IVL, JAG2, JAK2, JCHAIN, JPH2, JUND, KALRN, KANK1, KANK2, KAT2B, KATNAL2, KATNBL1, KAZN, KCNB1, KCNH1, KCNH2, KCNJ15, KCNMA1, KCNN2, KCTD1, KCTD12, KIAA0232, KIF11, KIF13B, KIF14, KIF18A, KIF1C, KIF20A, KIF23, KIF2C, KIF3C, KIF4A, KIFC1, KLF4, KLF5, KLHL7, KLK10, KLK11, KLK12, KLK13, KLK6, KLRC1, KNL1, KNSTRN, KNTC1, KPNA2, KPNB1, KREMEN1, KRT1, KRT10, KRT13, KRT14, KRT15, KRT16, KRT17, KRT19, KRT2, KRT24, KRT31, KRT32, KRT4, KRT6A, KRT6B, KRT7, KRT71, KRT77, KRT78, KRT8, KRT9, KRTAP8-1, KYNU, LAGE3, LAMA1, LAMA5, LAMB1, LAMB3, LAMC2, LAPTM4B, LARGE1, LBP, LCE2A, LCN2, LCP1, LCP2, LDB3, LDHAL6B, LDHB, LDHD, LEF1, LEPR, LGALS1, LGALS3, LGI1, LHCGR, LIFR, LIMCH1, LIMS1, LIPG, LIPH, LLGL2, LMNB1, LMO2, LMOD1, LNX1, LOX, LOXL2, LPP, LRFN4, LRIF1, LRP12, LRP5, LRP8, LRR1, LRRC15, LRRC20, LRRC8D, LRRFIP2, LRRK2, LTA4H, LTBP1, LTBP2, LTBP4, LTBR, LTF, LUM, LY96, LYN, LYPD3, LYVE1, LYZ, LZTS1, MAB21L2, MAB21L3, MACROH2A1, MAD2L1, MAD2L2, MAGEA1, MAGEA12, MAGEA2B, MAGEA3, MAGEA4, MAGEA6, MAGEA9, MAGEC1, MAGED1, MAL, MALL, MALT1, MAML3, MAOA, MAOB, MAP2K4, MAP3K11, MAP3K20, MAP3K21, MAP3K4, MAP3K9, MAPK1, MAPK10, MAPK13, MAPK14, MAPK3, MAPK7, MAPK8, MAPK8IP2, MAPKAPK3, MAPRE1, MARCKSL1, MASP1, MAT2B, MATN2, MB, MBD2, MBP, MCM10, MCM2, MCM4, MCM5, MCM6, MCM7, MCM8, MCPH1, MDK, MDM2, MDM4, ME1, ME2, MECOM, MECP2, MED15, MEIS1, MELK, MELTF, MET, MEX3B, MFAP4, MFHAS1, MGLL, MGMT, MGST2, MICU3, MID1, MIEF2, MIF, MINDY1, MISP, MKNK2, MLF1, MMP1, MMP10, MMP12, MMP13, MMP14, MMP19, MMP2, MMP3, MMP7, MMP9, MMRN1, MOS, MPG, MPP7, MPZL2, MRE11, MRPL11, MSANTD3, MSH2, MSH6, MSN, MSRA, MT1X, MT3, MTA1, MTERF3, MTERF4, MTFR2, MTHFD1L, MTHFD2, MTHFR, MTIF2, MUC1, MUTYH, MVK, MX1, MXD1, MXI1, MYBL2, MYCN, MYD88, MYDGF, MYH11, MYH13, MYH3, MYH4, MYH6, MYH7, MYH9, MYL1, MYL3, MYL5, MYL6B, MYL9, MYLK, MYO10, MYO18A, MYO1A, MYO1B, MYO5A, MYO5B, MYO5C, MYO6, MYOC, MYOCD, MYOM1, MYRIP, N4BP3, NACA, NADSYN1, NAGK, NAIP, NAMPT, NAP1L1, NAPRT, NASP, NAV2, NAXE, NBPF11, NCAPG, NCAPH, NCBP2, NCF2, NCOA3, NCOR1, NDC80, NDFIP2, NDRG2, NDUFB9, NEBL, NECTIN4, NEDD9, NEFL, NEK2, NELL2, NEO1, NET1, NEXN, NF2, NFAT5, NFATC1, NFATC4, NFE2L3, NFIL3, NFIX, NFKBIE, NHERF1, NHP2, NIBAN1, NIBAN2, NID1, NID2, NLGN4X, NLRC3, NLRP1, NLRX1, NMB, NME2, NMI, NMRK1, NMU, NOLC1, NOP58, NOS1, NOSTRIN, NOTCH2, NOX4, NOXO1, NPAS2, NPHP4, NPM1, NPPC, NR2F1, NR3C1, NR3C2, NR4A3, NREP, NRG1, NSUN4, NT5C2, NTN1, NTN4, NTRK2, NUAK1, NUCB2, NUCLEOLIN, NUDCD1, NUDT1, NUF2, NUP107, NUSAP1, OASL, OBSCN, OCA2, ODC1, OGN, OIP5, OLFML2B, ORC6, OSBPL2, OSM, OSR2, OSTF1, OTUB1, P3H1, P4HA1, P4HA2, P4HA3, P4HB, PABPC4, PACRG, PACS1, PAFAH1B2, PAICS, PAK1, PAMR1, PANX1, PAOX, PARD3, PARK7, PARVA, PAX3, PAX8, PAX9, PBK, PCBP1, PCCA, PCDH1, PCDH17, PCDH19, PCLAF, PCMT1, PCNA, PCOLCE, PCP4, PCSK9, PCTP, PDCD4, PDCD6IP, PDE2A, PDE4D, PDE5A, PDGFA, PDGFRA, PDGFRB, PDIA3, PDIA4, PDIA5, PDIA6, PDK4, PDLIM2, PDLIM5, PDPN, PDS5A, PDXK, PEBP1, PELI1, PER1, PER2, PER3, PF4, PFDN2, PFDN4, PFKFB4, PFKM, PFN2, PGAM1, PGD, PGF, PGK1, PGLS, PGM2, PGM5, PGRMC1, PHACTR2, PHACTR4, PHETA1, PHF23, PHLDA1, PHLDB2, PHYHD1, PIAS1, PID1, PIF1, PIGS, PIK3C2B, PIK3C2G, PIK3C3, PIK3CA, PIK3R1, PIM1, PIM2, PIMREG, PINK1, PITX1, PKM, PKMYT1, PKP2, PKP3, PLA2G1B, PLA2G2A, PLA2G4B, PLA2G5, PLAU, PLAUR, PLCB1, PLCB2, PLCB4, PLCD1, PLCD4, PLCE1, PLCL2, PLD1, PLD2, PLEC, PLEK, PLEKHF1, PLEKHN1, PLIN3, PLK1, PLK2, PLN, PLOD1, PLOD2, PLOD3, PLP1, PLPP4, PLS3, PLXNA2, PLXNB1, PMEPA1, PMM1, PMS2, PNKD, PNPT1, POF1B, POLB, POLN, POLQ, POLR1D, POLR2B, POSTN, POU2AF1, PPFIA1, PPIB, PPIL1, PPIP5K1, PPL, PPM1A, PPM1K, PPP1CB, PPP1R12B, PPP1R13L, PPP1R1A, PPP1R3C, PPP2CA, PPP2CB, PPP2R2A, PPP2R2B, PPP2R2C, PPP3CC, PPP6R3, PRC1, PRDM1, PRDM16, PRDX1, PRDX3, PRDX6, PRELP, PRKAR1A, PRKAR2A, PRKAR2B, PRKCA, PRKCD, PRKCE, PRKCI, PRKCSH, PRKCZ, PRKD2, PRKDC, PRNP, PROCR, PRPF19, PRR5L, PRSS2, PRSS23, PRSS27, PRSS3, PSAP, PSMA1, PSMA3, PSMA4, PSMA6, PSMA7, PSMB1, PSMB10, PSMB2, PSMB3, PSMB4, PSMB5, PSMD11, PSMD2, PSMD6, PSME1, PSME2, PTAFR, PTCD3, PTGDS, PTGIS, PTGR1, PTGS1, PTGS2, PTK6, PTK7, PTN, PTPN2, PTPN3, PTPRE, PTPRH, PTPRO, PTPRZ1, PTRH2, PTTG1, PTX3, PUS7, PWWP2B, PXDN, PXYLP1, PYCARD, PYCR1, PYGB, PYGL, PYGM, PYM1, QSOX1, RAB10, RAB11A, RAB11B, RAB14, RAB15, RAB18, RAB23, RAB25, RAB27A, RAB27B, RAB2A, RAB31, RAB32, RAB3D, RAB3IP, RAB40A, RAB40C, RAB5A, RAB5B, RAB7A, RAB9A, RABAC1, RAC1, RAC2, RACGAP1, RAD21, RAD51, RAD51AP1, RAD52, RAD54B, RAD54L, RAD9A, RAF1, RAI2, RALB, RANBP1, RANBP9, RAP1A, RAP2A, RAP2C, RAPGEF3, RARB, RARG, RASGRP2, RASSF1, RASSF3, RASSF5, RB1, RBBP8, RBL1, RBL2, RBM8A, RBP7, RBPMS, RCAN3, RCN2, RCN3, RDH12, RECK, RECQL5, RELB, REPS2, RERG, RERGL, RFC3, RFC4, RFC5, RFFL, RGMA, RGN, RGS1, RGS14, RGS16, RGS19, RGS3, RHBDL2, RHEB, RHOA, RHOD, RHOU, RHOV, RIGI, RIOK3, RIOX2, RIPK4, RIT1, RND1, RND3, RNF125, RNF138, RNF4, ROBO2, ROCK2, ROR1, RORA, RPA1, RPA3, RPL13, RPL14, RPL15, RPL17, RPL27A, RPL29, RPL39L, RPL7A, RPLP0, RPLP1, RPN2, RPS13, RPS16, RPS2, RPS20, RPS23, RPS3, RPS4X, RPS6, RPS7, RPSA, RRAD, RRAGD, RRAS, RRM2, RSAD2, RSPO1, RSRC1, RTN4R, RUNX1, RUNX2, RUNX3, RXRA, RXRG, S100A10, S100A11, S100A14, S100A16, S100A3, S100A7, S100A7A, S100A8, S100A9, S100B, S100P, SALL4, SAMD4A, SAMD9, SAP18, SAR1B, SCAMP5, SCCPDH, SCEL, SCG5, SCIN, SCN10A, SCNN1A, SCNN1B, SDC1, SDC4, SDCBP2, SDR16C5, SDS, SEC16A, SEC23A, SEC61G, SELENBP1, SEM1, SEPTIN5, SERP2, SERPINB13, SERPINB3, SERPINB4, SERPINB6, SERPINC1, SERPINE1, SERPINH1, SET, SF3B2, SF3B3, SFN, SFPQ, SFRP1, SFRP4, SGCA, SGO2, SH2B3, SH2D1B, SH2D2A, SH2D4A, SH3BP1, SH3BP4, SH3D19, SH3GL3, SH3GLB2, SHANK2, SHC1, SHMT1, SHMT2, SHROOM3, SIX1, SIX5, SKA3, SKAP2, SKIL, SKP2, SLA, SLC12A4, SLC16A1, SLC16A3, SLC16A9, SLC1A2, SLC1A5, SLC22A4, SLC23A1, SLC24A3, SLC25A17, SLC25A23, SLC25A4, SLC27A6, SLC2A1, SLC2A4, SLC30A4, SLC3A2, SLC44A3, SLC48A1, SLC5A1, SLC61A1, SLC6A4, SLC7A1, SLC9A9, SLFN11, SLK, SLMAP, SLPI, SLURP1, SMAD1, SMAD4, SMAD5, SMAGP, SMARCA2, SMARCA4, SMC1A, SMC2, SMDT1, SMG6, SMIM14, SMIM3, SMOC2, SMTN, SMUG1, SMYD3, SNAI1, SNAI2, SNAPIN, SNRPB, SNRPC, SNRPD1, SNRPD3, SNRPE, SNRPG, SNRPN, SNTA1, SNX10, SNX3, SNX31, SNX5, SNX9, SOAT1, SOCS1, SOCS2, SOCS3, SOCS5, SOD1, SOD3, SORBS1, SORBS2, SORT1, SOST, SOX17, SOX4, SOX6, SPACA9, SPAG5, SPARC, SPARCL1, SPATA18, SPATA32, SPDL1, SPEG, SPEN, SPHK1, SPINK7, SPP1, SPR, SPRR1A, SPRR2B, SPRR2D, SPRR3, SPTAN1, SPTBN1, SPTSSA, SRGN, SRSF1, SSB, SSC5D, SSH3, ST6GAL1, STAP2, STAT1, STAT3, STAT5B, STC2, STEAP1, STEAP3, STIL, STK17A, STK17B, STK24, STK3, STK39, STK40, STMN1, STN1, STOML2, STRADB, STRBP, STX11, STX1A, STYK1, SUB1, SUGT1, SULF1, SULT2B1, SUMF1, SUV39H1, SUV39H2, SVIL, SYBU, SYN2, SYNCRIP, SYNDIG1, SYNGR1, SYNM, SYNPO2, SYNPO2L, SYT12, SYT15, SYT8, SYTL1, TAF15, TAF9, TAGLN, TAGLN2, TAP1, TBC1D17, TBL1XR1, TBXAS1, TCAP, TCF3, TCIM, TCOF1, TCP1, TDG, TDO2, TEAD4, TEC, TECR, TEDC2, TEF, TENM2, TENM3, TENT5B, TEP1, TESK2, TF, TFAP2A, TFAP2B, TFAP2C, TFF2, TFG, TFRC, TGFB1, TGFBI, TGFBR2, TGFBR3, TGM1, TGM2, TGM3, TGS1, THBS1, THBS2, THY1, TIAM1, TICAM1, TIFA, TIMELESS, TIMP1, TIMP2, TIMP3, TIPIN, TJP2, TJP3, TK1, TKT, TLE4, TLE5, TLR2, TLR3, TLR4, TM7SF2, TMEM100, TMEM184A, TMEM79, TMEM97, TMOD1, TMOD2, TMOD3, TMPO, TMPRSS11A, TMPRSS11B, TMPRSS11D, TMPRSS11E, TMPRSS2, TMSB10, TMSB15A, TNFAIP3, TNFAIP6, TNFRSF10B, TNFRSF12A, TNFRSF13B, TNFRSF6B, TNFSF10, TNFSF11, TNFSF4, TNIK, TNNI1, TNNI2, TNNT2, TNS1, TNS4, TOLLIP, TOM1L2, TOP2A, TOP3B, TOPBP1, TP53, TP53I3, TP53INP2, TP63, TP73, TPCN1, TPD52L1, TPD52L2, TPM1, TPM2, TPM3, TPRG1L, TPSAB1, TPSB2, TPSD1, TPT1, TPX2, TRAF5, TRAIP, TRAM2, TRAP1, TRIM13, TRIM16, TRIM2, TRIM29, TRIM38, TRIM6, TRIM63, TRIM7, TRIO, TRIOBP, TRIP10, TROAP, TRPC4, TRPM6, TSC1, TSC22D4, TSPAN6, TSPO, TTK, TTLL5, TTLL9, TUBA1C, TUBB3, TUBB4A, TUBB4B, TUBB6, TUFM, TWIST1, TXNDC16, TXNDC17, TXNDC5, TXNIP, TXNRD1, TYMP, TYMS, TYRO3, UACA, UBE2C, UBE2G1, UBE2S, UBE2T, UBTD1, UCHL1, UCK2, UGT1A6, UGT1A8, UHRF1, ULK3, UNC13B, UPK1A, USP18, USP46, USP54, VASN, VAT1, VAV2, VAV3, VCAN, VCL, VCP, VDAC1, VDAC2, VDR, VEGFA, VEGFD, VEZF1, VHL, VMP1, VPS25, VPS26A, VPS37B, VPS4B, VPS53, VRK1, VWA1, WAPL, WARS1, WASF2, WASF3, WASL, WDHD1, WDR26, WIF1, WIPF1, WNK1, WNK4, WNT2, WNT5A, WNT7A, WRN, WT1, WWC1, WWOX, XBP1, XPC, XRCC1, XRCC5, XRCC6, YBX1, YEATS2, YES1, YIF1A, YOD1, YWHAB, YWHAG, YWHAH, YWHAZ, YY1, ZAP70, ZBTB16, ZBTB17, ZBTB49, ZBTB7A, ZC3H12A, ZFAND2B, ZFP64, ZHX1, ZHX3, ZNF101, ZNF219, ZNF281, ZNF33A, ZNF365, ZNF382, ZNF426, ZNF446, ZNF587, ZNF750, ZNF91, ZNRF1, ZWINT, ZXDA
